Paper: PMC10126474
Gene lists read by software from the paper's tables and supplementary files (Rummagene). Names were converted to human gene symbols, whatever the organism studied; row order is not kept.

Column: Table_2.xlsx-ST1-Unnamed_16; Table_2.xlsx-ST1-Unnamed_17
Caption: DEGs, 12 and 22 genes were found to be up- and down-regulated, respectively ( **Tables S2**)  Click here for additional data file
Genes (13): ACSBG2, ASIC3, CA1, CDH6, HCAR2, HSPA1A, HSPH1, LPAR4, PER2, PRSS1, RPL17-C18orf32, SLC16A2, SPINT2

Column: Table_4.xlsx-ST3-Unnamed_16; Table_4.xlsx-ST3-Unnamed_17
Caption: 92 genes had strict cut-off values with 39 up-regulated and 53 down-regulated DEGs ( **Tables S4**)  Click here for additional data file
Genes (138): ABCG4, AICDA, AKNAD1, ALDH1A1, APOL1, ASF1B, ASNS, ATCAY, AUNIP, B4GALNT4, BARD1, BCAT1, BIRC5, BRCA1, CCNB1IP1, CCNB2, CCNE1, CCNE2, CD40LG, CDC45, CDC6, CDCA5, CEL, CELA1, CELA2B, CELA3A, CENPH, CENPK, CENPM, CENPP, CGN, CHAF1A, CHAF1B, CHEK1, CLCN2, CLDN4, CLPS, CLSPN, CPA1, CPA2, CPB1, CPOX, CRYM, CTRB1, CTRL, CTSE, CUZD1, DHFR2, DTL, DUT, E2F7, E2F8, ENPP3, ESCO2, EXO1, FBXO5, FIGNL1, FN3K, GINS1, GMNN, GP2, GPSM2, GREM1, GSTM3, IL33R, IL40, KIF5C, KLF1, KNTC1, LIG1, LRR1, MCM10, MCM2, MCM6, MCM7, MELK, MGST3, MNS1, MTFP1, MYBL1, MYBL2, NR1D1, NUPR1, ORC1, ORC6, PASK, PBK, PCLAF, PCNA, PDCD1, PHYHIP, PKD1L1, PLA2G1B, PLA2G4C, PLK1, PNLIP, PNLIPRP1, POLQ, POPDC2, PRIM2, PRSS3, RAD51, RAD51AP1, RAD51C, RAD54L, REG1A, RFC4, RNASE1, RNF212, RRM2, SAMD11, SEC14L2, SERPINI2, SLBP, SLC30A10, SLC38A5, SLC6A20, SPC24, SPINK1, STEAP3, STIP1, STMN1, TBX21, TCF19, TFF2, TLCD4-RWDD3, TMEM184A, TNFRSF8, TRABD2B, TRMO, TSBP1, TYMS, UGT8, UHRF1, UROS, WDHD1, ZBTB32, ZG16

Column: Table_3.xlsx-ST2-Unnamed_16; Table_3.xlsx-ST2-Unnamed_17
Caption: 22 genes were found to be up- and down-regulated, respectively ( Tables S2 , **S3**)  Click here for additional data file
Genes (27): AK9, CPT1C, CYSLTR1, DDX60, DHX58, DPYD, EIF2AK2, EPSTI1, HERC6, LY6E, MSI2, MX1, OAS2, OAS3, PSMC5, RBM3, SCIN, SERPINA9, SP140, SPI1, STAT1, TCAF1, TLR7, TPM1, TRIM5, UBE2C, XPOT

Column: Table_5.xlsx-ST4-Unnamed_16; Table_5.xlsx-ST4-Unnamed_17
Caption: strict cut-off values with 39 up-regulated and 53 down-regulated DEGs ( Tables S4 , **S5**)  Click here for additional data file
Genes (221): ABCD2, ADAM12, ADAMTS14, ADAMTSL2, ADAMTSL5, ADCY1, ALOX12, ALOX15, ANGPT1, ANKRD35, ANO1, ANO5, APCDD1, AQP4, ARHGAP20, ARPP21, CAMP, CAPN3, CAVIN2, CCBE1, CCDC80, CCL24, CCR3, CD163, CD209, CD226, CD33, CD55, CEBPE, CHDH, CHIA, CHRNA6, CLDN1, CLEC1B, CLEC4C, CLEC9A, CLIC5, CNR1, COBL, COL17A1, CORO6, CSDC2, CXXC4, CYP11A1, CYP46A1, DACH1, DGKG, DGKI, DHRS9, DLG2, EEIG2, EPHA1, EPHA4, EPHB2, EPX, ETV1, F2RL2, F5, FBXL2, FRAS1, GAS2L1, GDF6, GMPR, GNAZ, GP1BA, GP1BB, GP5, GP6, GP9, GRAMD2A, GREB1, GUCY1A1, GUCY1A2, HEATR9, HEPACAM2, HRH2, HTR7, IFNLR1, IL18RAP, IL22RA2, IL5RA, INO80D, IRAG1, ITGA2, ITGA2B, KALRN, KCNA3, KCNJ16, KCNJ5, KCNJ9, KIF17, KIF26A, KIF5A, KLRC1, LAYN, LCN2, LGALSL, LGR6, LRCH2, LY6G6F-LY6G6D, LYPLAL1, MAP7D3, MAPK13, MAPT, MCF2L, MED12L, MFAP3L, MFAP5, MGAM, MMP25, MMP9, MMRN1, MPIG6B, MPL, MPP3, MRC1, MSANTD3, MUC13, MYCT1, MYOM1, MYOM3, NCAM1, NID2, NKD1, NLRP12, NOL4L, NOS1, NPAS4, NPNT, NRGN, NRXN2, OBSCN, OCSTAMP, OIT3, OLFM4, OPHN1, P2RX1, P2RY12, PABPC4L, PADI4, PCDH9, PCP4L1, PDE10A, PDE3A, PDE5A, PDGFC, PEG10, PLS1, PLXNA4, PLXNB3, PNCK, POU2AF2, PPBP, PPFIA4, PPP1R14A, PRKAA2, PRKG1, PROM1, PTGER3, PTPRU, RAB27B, RAB36, RASL11A, RBPMS2, REEP1, REEP2, RETNLB, RGS18, RHOBTB3, RIPOR3, ROBO3, SARDH, SCARA5, SDK2, SELP, SEMA3A, SERPINB2, SERPINE2, SGMS2, SH3BGRL2, SHISA2, SHROOM3, SLC16A2, SLC24A3, SLC24A5, SLC35D3, SLC6A1, SLC6A3, SLC6A4, SLC7A2, SLCO4A1, SLCO4C1, SMAD6, SMIM3, SMTN, SOX4, SPRY1, ST18, STON2, SYTL4, TBXAS1, TESC, THBS1, TIMP3, TMEM119, TMEM221, TMEM267, TMEM40, TNNT1, TREML1, TRIM17, TRPC6, TTC9, TTLL11, TUBA8, TUBB1, VGLL3, VSIG2, VWF, ZNF366, ZNF521
